Paper: PMC8203745 (part 1 of 2)
Gene lists read by software from the paper's tables and supplementary files (Rummagene). Names were converted to human gene symbols, whatever the organism studied; row order is not kept.

Column: 41525_2021_217_MOESM14_ESM.xlsx-Sheet1-Supplementary_Data_13_The_list_of_LSLC_markers_validated_by_patient_samples
Caption: markers were validated based on proteomic data of patients (Fig. 8 and Supplementary Data **13**)  Supplementary Data 13
Genes (53): ALDH3A1, ECH1, HADHB, PPT1, PC, FAM114A1, KPRP, ANXA4, SPTLC2, ERLIN2, LGALS3BP, SQOR, ACO2, ACSF2, ALDH1A1, OPA1, DPP3, CKB, PBXIP1, CAT, BASP1, ACSL1, TMEM165, EPHX1, CYP1B1, OGDH, PHPT1, ALDH5A1, S100A9, KRT18, AKR1C3, STOML2, ASS1, GPX4, FTH1, DSG1, GBA1, PRDX5, MVP, VWA5A, TMEM205, PYM1, S100A8, HLA-A, C1QBP, GLB1, PCM1, TP53BP1, ERP29, CKMT1A, GATD3, AKR1C1, MAOA

Column: 41525_2021_217_MOESM10_ESM.xlsx-LSLC_marker_genes-Supplementary_Data_9_The_lists_of_LSLC_markers
Caption: LBCs and thus referred to as potential LSLC markers (Fig. 7a and Supplementary Data **9**)  Supplementary Data 9
Genes (380): CEMIP, ASPN, STOX2, MAP2K6, NSF, SLC25A10, ATP6V0D1, GARIN4, SDC4, CCSER1, TUBA1B, MARVELD1, C11orf96, SDCBP, EGR3, DES, CPLX1, RNF157, COX7B, VAV3, VAMP8, ECEL1, KRT8, NEB, IL1A, CMBL, LMO3, CRACDL, ADRA2B, ACADL, A2M, STXBP5L, LSS, CCDC88B, EPS8, HGD, CKMT1A, EPHA8, SPINK13, CLSPN, ADAMTS3, TSPAN13, FADS2, TENT5C, XRCC2, CXCL5, NEDD4L, OR8B3, SELENOP, FANCM, NAMPT, CD68, TRIP13, EPGN, PPP2R1B, NUP62CL, HMGN5, PNPO, BICDL1, USH1C, PCDHA13, PARM1, LPIN1, JUN, TANC2, RASSF9, EGR4, MST1R, OGN, UGT8, TREM1, HSPA8, MUC13, HECW1, STS, WDHD1, SLPI, MCM4, LRP4, KDR, PTGS2, CNR1, SHMT1, ACAT2, IL33R, FNDC10, MEGF6, UGT1A6, BRCA2, MYH14, ARHGEF5, SACK1A, SLC6A7, HMGCR, RNF125, TRPS1, HSPA1B, SVIL, FAAH2, TUBG1, POLR3B, HRH2, EDA, MARCOL, TSPAN7, GPR183, RYR2, TUBB, MTARC1, SQOR, GCNT4, PCDHAC1, IQCN, MUC15, PI3, HHIPL2, TJP2, TM7SF2, ABLIM3, DYSF, F3, KIAA1671, RDH10, IL1R2, ORC1, ZFPM2, MEPCE, IFI30, OBSCN, GZMB, SFN, TRIM9, DIO2, UCP2, ZNF385A, PRKAR1B, HMGCS1, FZD4, ZFP36, SLC16A14, GRAP, TGM3, STRIP2, KCNN3, CKMT1B, CSRNP3, REEP6, MCM2, NRARP, SLC7A8, DTX4, CATIP, SMPDL3B, MGAT4A, NEO1, SLC26A9, OR2A7, MCM5, CPE, TIMELESS, FHIP1A, MCM6, PNKD, ATP2B1, CPLX2, ERVW-1, FEN1, RAB7B, CASP14, HNRNPH2, UQCC6, ZNF704, DTL, HMGB3, IL6R, SPTA1, CCL20, RHCG, KYNU, IL1B, TNRC6C, GP6, ABCA4, SEMA3F, THEMIS2, TET1, HSPE1, ECM2, HSPD1, HVCN1, HBA1, PRUNE2, CHRDL1, NPTX1, RAP1GAP, CDC6, MBNL3, DHFR, EGR1, USP54, ALPL, SYNE2, CDA, HSPA1A, HPDL, GPRIN1, ELOVL6, PRAG1, FABP6, GM2A, TMEM97, C3, COLGALT2, OBSL1, SH3PXD2B, S100A9, DMTN, SLC22A3, IRAK2, HRNR, MPP7, CA8, CPM, STAB2, AKR1B10, CRYAB, CDH26, UNC13B, CHRNA9, VTCN1, UNC13A, CHD4, OR8D1, MVK, GRIP1, CARD14, EPPK1, RASL10B, CDC45, TM4SF1, ADAM12, RNF43, LRRK1, TCP11L2, FOXRED2, MYL6, TMT1A, NAV3, SLC43A2, FRMD4B, NEXN, ATP5MC1, RASGEF1A, CABYR, ZBTB14, TNFAIP6, CDK5RAP2, HEY1, GPC4, CATSPERB, MAP3K9, PZP, NFKBIZ, FLRT3, LAMB4, CHRNA3, DSP, CAPN14, EHF, ZNF367, SDR16C5, SLC12A7, ACVR1C, ATP5MC3, KMO, ZDHHC23, CAMK4, KCNB1, DISC1, PIK3R3, ROBO1, NDUFB3, ITPKB, TUBA1A, TERT, OMD, PBK, SEMG1, FER1L6, SLC8A3, NFKBIA, AQP3, WNK2, PTPRB, ETS2, FGD6, NTS, MVD, HSP90AA1, ATP8B1, CHST11, MCM3, TRIB1, IDI1, PEBP1, GINS2, ATF3, POLR2A, MAPRE2, CARD6, GPHN, DUSP10, ACSS2, LSMEM1, SULT6B1, NDRG4, S100A8, RNF128, FMN1, MSRB1, CST2, RALGAPA2, PKP1, ABTB3, NEFH, SLC11A1, CES1, ARHGEF4, OR6Y1, IQSEC1, KIF21B, FASN, PCDHGA10, DNAH5, ABLIM1, PPARGC1A, TM4SF19, BIRC3, VWA5A, EBP, EGR2, CHI3L2, PCLO, OLFM1, SNRNP25, HPD, MRC1, OR51E2, C1S, FOS, HTR3A, C10orf90, CXCL3, SEMA6A, ARHGEF35, EIF4A3, MAP2, CA2, CXCL2, FKBP5, IL17RE, IQGAP2, FOSB, TAGLN2, MT-ND2, MYB, HSD17B7, ECM1, CALB2, EML5, GRB14, CYTIP, DPP3, SOD2, NRG1, HSPB1, FDPS, FLG, JPH1, FOXO1

Column: 41525_2021_217_MOESM10_ESM.xlsx-LSLC_marker_proteins-Table_S8_The_lists_of_LSLC_markers
Caption: LBCs and thus referred to as potential LSLC markers (Fig. 7a and Supplementary Data **9**)  Supplementary Data 9
Genes (330): NUDT1, ABCC1, EPHX1, LGALS3BP, ADSS1, H6PD, SIAE, PFDN5, CKB, ARCN1, ZC3H14, BASP1, FGG, FTH1, NAMPT, PDHA1, CNN2, APOO, SART1, TPD52L2, ATP5F1C, GFUS, CKAP4, CD320, CD109, SOWAHC, VTN, MTCH1, CST3, RAP2B, SCAMP2, TF, CTSD, ITPRID2, YBX3, PCM1, LSS, HMGN2, TUBB8, ASS1, BRI3BP, GATD3, YME1L1, MCAM, PDE1C, ANKRD44, TTC27, PHKB, HADHB, MICOS13, SDR16C5, TNPO1, RANGAP1, HLA-A, MBOAT7, FAM114A1, SFXN3, OGDH, RAP1GAP2, STOML2, RPL19, RAB8B, SQOR, TMX2, FBLN2, S100A11, DERA, PLIN3, ERGIC1, VWA5A, ABCD1, AGA, AKR1B10, SPTLC2, ERP29, SFN, ATXN2, PEF1, OXSM, TMED4, ATP5F1A, IGF2R, MRPS28, CAPNS1, HEBP1, AMDHD1, SDCBP2, IMPA2, HSPB1, S100A9, ARF4, TP53BP1, NOTCH3, RAB3B, NPEPL1, RAB24, TMED2, AKR1C1, TIMP1, ACSS2, ANXA7, RRBP1, DOCK11, RSU1, CEBPB, ACTR10, DCTN2, MVP, C1QBP, GPX4, SCRN2, NUCKS1, SSR4, RHOC, AHNAK2, BCR, GFM2, FARSA, ACTR1B, TM9SF2, S100A8, SH3PXD2B, ACSF2, SRGN, WDR44, RAB8A, MATN3, PIP4P1, FNDC3A, IDH1, HGD, CAPG, DYNC1I2, RCN2, EEF1B2, PPP4C, PHPT1, BABAM1, IGBP1, ARPC1B, SEL1L, CD248, MVD, VPS13C, CYB5B, SLC2A1, YIPF3, CLNS1A, DYSF, ATPAF2, PPT1, PYM1, NOP58, GPC1, AGMAT, CTSZ, TMEM41B, PRKAR2A, TIMMDC1, SEPTIN10, GAA, HTRA1, CBS, SERPINB6, ERLIN2, NRCAM, NIT2, YWHAB, OPA1, ALDH3A1, WBP2, CPS1, HNRNPH3, ACO2, SCD, ATP2B1, PRDX5, ECHDC1, PC, EXOC8, ATL3, PRSS23, GBA1, UCHL3, ATP5F1D, FAM20B, YWHAQ, BPNT2, SERPINB1, MAP1S, ACADS, FLYWCH2, RRP1, NEDD1, TGFBI, CYP1B1, TRUB1, KPRP, DNTTIP2, DSG2, RAB13, HSD17B8, MTDH, COQ9, PRPF31, KPNB1, PSME2, MLKL, ACAA2, PPP2R1B, FSTL4, DHRS7, CDK9, CLU, FLOT1, AKR1C3, DPP3, NUP35, BCAP31, MPI, ETFA, FLOT2, ATP2B4, PDCD10, PPP2R1A, SLC67A1, HIBADH, MLEC, MYDGF, ARL6IP5, ACAT2, SMPDL3B, KRT18, GALNT10, HMGA1, PTGR1, HINT2, GUSB, EEFSEC, COPS3, MICU2, MACROD1, TMEM106B, TUBB4A, SLC12A2, GLB1, ANXA4, CAT, TRA2B, TUBA1C, ARSA, TOR1B, STX4, ALDH5A1, PYCR1, HNRNPH2, TMEM205, BSG, ACSS3, ANXA5, AGTRAP, CPSF2, MGST3, KIF21A, PBXIP1, RBM8A, DLG3, COL6A1, RAB5A, SURF4, BTF3, MYL6, EEF1D, ABCB6, SLC4A7, ATIC, KIAA0319L, MMAB, L2HGDH, MVK, ACSL1, ITPK1, GNL3, NT5E, HM13, ECH1, PCNP, MAPRE2, PCYT2, TAGLN2, GIGYF2, CSTF2, SH3BGRL, PTPN12, FAHD1, COASY, PYGL, GLCE, MAOA, JAGN1, HSPD1, CLYBL, CD55, ARFGAP2, UBAP2L, ALDH1A1, FADS1, YIPF6, EIF4H, TRPV2, RPN2, ASMTL, AACS, MLF2, ZC3HAV1, NSDHL, SRRM2, HMGCS1, FKBP8, DSG1, COPZ1, SLC16A4, TMEM165, CAVIN1, SRI, FASN, NEU1, SLC20A1, HVCN1, SSR3

Column: 41525_2021_217_MOESM6_ESM.xlsx-LSLC-EXO_enriched_PCs-Supplementary_Data_5_The_lists_of_exosomal-enriched_protein-coding_and_lncRNA_genes
Caption: exosomes and what functions they might serve. In comparison with LSLCs, a total of 8**5**  Supplementary Data 5
Genes (838): ABCC12, CFAP69, TSKS, NPAS3, FAM131B, TCF21, GRM4, ZNF66, DCAKD, NOBOX, MT-ND5, KLK4, TBC1D8B, HTN3, KLHL6, KCNQ2, AGO1, SKOR2, HTRA4, SOX5, SLC2A11, FRAS1, CACNB4, PTPRC, RFX4, MLYCD, OR14J1, OR5AS1, SLC6A17, CLIC6, PCSK5, LPO, FCRL5, ARK2C, GIMAP1, FSIP2, MEX3A, DACH1, FMO2, SATL1, GRIK2, DRD2, SRRM4, PAQR9, CLN5, EYA3, XKR7, MGAM2, HLA-F, IRAK1BP1, CD84, SEMA6D, SAXO5, ONECUT1, ARL10, DYRK1B, GRIA4, BRINP3, CD47, SPEM3, PKNOX2, ADAMTS2, FBXW12, C1QTNF1, CYSLTR1, CADM1, KRTAP4-16, HIF3A, MUC4, FRMPD2, CD300LG, SYT2, RPL18, MT-ND3, NELL2, FAP, HEMGN, MT-ATP8, CABP5, MYPN, DLX6, SAMD12, DGKA, CATSPERG, UGT1A7, GFAP, CD93, SLC17A7, MUC3A, CROCC2, LASP1NB, GRID1, PRR30, SNTG2, SIGLEC1, SSC5D, CGN, GAD1, ARL4C, PAX5, WSCD2, GABRE, SAG, KRT15, DUSP15, NAV3, CLEC2B, PSG1, BGN, PARP15, MAF, SLC15A3, MSRB3, EFNA2, ZNF19, MAPK10, KCNJ6, PPIAL4G, CACNA1C, HTN1, MGAT4C, ERFL, AURKC, EFNB3, CADPS, MATN1, PROX1, ABCA13, OR10H5, MYH2, CD244, KRT24, PCYT1B, P4HA2, BORCS8, ALPI, ADCYAP1R1, SAMHD1, XKR4, ABCB5, SCN2A, LHFPL4, OR51I2, FCGR2A, ZIC1, COL12A1, CNTN3, DGKB, SIX3, PLA2G7, MYT1L, TCEAL2, OPRM1, SYT8, ATRNL1, HNRNPCL3, ZDHHC22, PLAG1, NEDD4, LIPC, LTBP3, SCN2B, MYLK3, PLEKHA4, SULT1B1, LGI1, IQUB, ELAVL3, FLNC, KCNMB1, SCN8A, PRRX1, OR2V2, RD3, CD300E, PIWIL1, NLRP1, SCN3A, GNG7, CD33, CGNL1, NTNG1, GREM1, MORC4, DUX4, TNN, C10orf53, PMP2, THBS1, GBP5, BMP4, CABP1, FCN1, PCK1, SERTAD4, KCNQ3, GRM7, GABRP, CSNK2A1, HMCN2, KLRK1, KCNK6, PECAM1, CLIP3, BAAT, PHOSPHO1, GIMAP5, SPN, PAX2, ZNF556, TRIM71, HBG1, PGLYRP4, TMEM63C, LRRC4C, PLCB2, NEGR1, MUC17, PIEZO2, APOC2, CD72, TNFRSF13B, PLEKHG4B, BMF, COX6B2, POU4F2, PTGDS, CECR2, BCAM, PRSS1, PRKCB, WFDC1, GRIK5, PLXNA4, NHSL2, BLK, ADAMTS7, CDK15, PLEKHS1, AKT3, KLHDC7B, HHLA1, ACKR3, RASSF3, CYP2A7, FBXL2, MROH7, FBN3, MASP1, STRA6, TSBP1, SIGLEC10, MAB21L3, SYNPO2L, RORB, POPDC2, FAM228B, GDAP1, CCND2, OR2T1, GDNF, TSPY2, PSG4, KLK2, DNMT3L, CSMD2, NCBP3, ABCA12, HHLA2, CPB2, TMEM45A, KIAA1755, GABRG2, DMRTC1, KCNT2, SSTR3, ITGB2, GOLGA6L7, ADAM32, SEMA5B, PXDN, PSG2, RUNX1T1, ARSA, MECOM, HNRNPA1L3, F7, PLEKHA6, MEOX2, CYLC2, CHN2, SALL2, PCSK1N, LFNG, ADAP1, RUNX2, HMGN5, ZNF471, TRIM46, WRN, OR52I1, ANKEF1, ZDHHC15, ANKRD45, CD34, GPR55, ASTN1, AMY2A, LGALS9, CNTNAP2, FOXL2NB, GPR85, CHRD, ZIC3, CFAP97D1, OR1I1, PTPRZ1, KLHL14, RPGR, PRG4, PKHD1L1, WFIKKN1, TMEM176A, OTOGL, ITGA1, GOLGA6L22, NOS1, BTBD9, KCNH4, IL36RN, CHRNA4, MZB1, PLCL1, SSX2B, DNAH2, NHERF2, FAM9A, ZAN, CDH20, NEUROD2, SLC8A2, OTP, CAMK2N1, KPNA5, CELF2, POTEB3, IGLON5, C19orf84, PRR36, CALHM5, IGF2, APOBR, H1-0, SMYD1, PDE1B, FAM241A, LDLRAD4, MYH13, RS1, KIF5C, MUC5AC, ZNF302, INKA2, FAM180B, OBP2B, ERICH3, MYOCD, MYH7, SYT16, NKAIN3, GTF2A1L, CSMD1, PSG5, RASA4, PRRT2, HYDIN, CAPN6, EMX2, MALRD1, TMEM108, TBX5, CAPN13, GATM, FBN2, OR5AU1, ESR1, OR10H1, HTR1A, HIVEP3, PLEKHG1, RNFT2, LILRB2, PODN, GPC2, SLC18A1, ONECUT3, ZNF347, RIMBP2, H2AL3, HBB, ZNF423, GPM6A, GFRAL, GRM2, YBX2, CDH6, ANP32B, LYPD4, FGF23, GLP1R, SELL, GOLGA6C, DNAH3, DOCK2, CLCN1, GFY, GNG2, GDF6, EXOC3L4, OR2A1, TOX3, CTNNA3, SHISA9, OR5H14, UBE2QL1, TTC7B, GRIN2B, MATK, ADRA1A, SGCA, KCNJ3, HGF, CNTNAP4, FOLH1, MYH14, SHISAL2A, PRB1, MT-CYB, GLRA3, ANKLE1, GPR26, ANKRD30BL, C10orf71, CNTN2, JPH4, GSG1L, GPR173, TMEM178A, PPP1R16B, KRTAP10-10, SLC12A3, GPR174, GOLGA6L1, POU6F2, TNS1, OR10A6, FLT1, FAT3, WTIP, KIAA1328, PITPNM3, PPP2R2B, KRT9, MAFF, DGKI, CD180, WNT7A, ELN, ZNF385D, CACNA1D, PAX6, PLCXD3, OR51G2, ADAMTS20, SCN10A, BCL11B, KCNJ9, IGSF9, MUC19, TNNT3, STK32A, MAMSTR, SLIT3, ORC6, ZNF736, TSHZ2, FOXI2, AK9, KCNJ5, HSDL1, TSPY9, RP1L1, SYNGAP1, EDARADD, GOLGA6L2, CACNA1E, OR2A12, PRR9, IGF2BP1, KIF4B, TP53INP2, PRB4, CHRNB1, PDCL2, ARHGAP9, TNFSF14, GOLGA7B, MUC6, GOLGA8G, GABRA2, CLIC5, KCNJ2, PPFIA4, DRC5, MYO5A, ADARB2, COL11A2, NR2F1, ASGR1, SPACA6, STRA8, MUC12, CD40LG, NTRK3, HLX, METTL25, ATOH8, XIRP2, HMGA2, TMPRSS6, FAM167A, ANKMY1, SCGB3A2, CARMIL2, NMNAT3, LMX1A, WNT9A, INPP5J, DMRTC1B, TRIOBP, C9orf152, MOBP, CCDC13, LRRK1, BTNL9, RPL10L, ZSWIM9, TREML2, OR10K1, CHD5, PCARE, POU2AF1, FBXO15, IGDCC3, SLC4A8, KLK15, NLRP11, MIPOL1, ATP1A4, VCAN, ZNF366, DPYSL5, CTSE, GNAO1, GPR158, KCNJ10, SAMD14, TMPRSS13, NYAP2, PNLIPRP1, PEAK1, PCDH9, SSX5, ARHGEF15, RYR1, PARP11, SCN4A, SEPTIN3, ITGBL1, PRRG3, FAT4, TMPRSS4, LHFPL6, BNC2, SLC9A4, IRF2, TRPV6, MDGA2, LST1, TMEM35A, YJEFN3, CADM3, GRM1, PKNOX1, FCGR2B, SIM1, NFASC, FOXN1, SLC12A5, USH2A, GET1, CCDC141, KLK3, TPM1, ACTG2, GALNTL5, HSD17B2, CFAP54, MT-ND6, DLK1, NET1, KCNMA1, KMO, SH3TC2, TSPAN18, MUC16, ERP27, MYO18B, COL6A3, MICAL3, FXYD1, OSR1, CELF3, LRRC7, MT-CO2, MC2R, KASH5, RPS6KL1, SPINK9, ADRB3, LGI4, KIF1C, HSPA1L, TRHDE, VSNL1, NLGN4X, MS4A2, SLC1A2, CT47A12, GPR68, PPM1E, FXYD6, FLI1, PRB2, FGF10, FCN2, CD247, FAM120C, IGFN1, CELF4, OR51S1, FCGRT, SH3PXD2A, ARID1B, SBK1, TLCD3B, OLR1, GOLGA6L6, KCNK10, HCN4, TNR, PTRH1, SHISA6, POU2F2, SCGB2A2, WDR87, AFF2, GUCY1A2, DDR2, GRM8, IL32, TLR2, COL1A2, TTBK1, DNAH9, SYT5, KSR2, PNPLA7, SLC22A8, KCNC3, HEPACAM, GPRC5A, CYP2C8, AEBP1, DACT3, TRPC3, KDELR1, SEZ6, TMEM130, TRAK2, GPR149, ZNF114, KDM6A, MT-ND4, PCDH10, STUM, CD22, ADGRF5, SORCS1, MMP14, FOXP2, RHEX, JAKMIP2, PCDH11Y, KLF15, ADAMTSL3, CAMK2B, GSG1, RAB13, ACKR2, AJAP1, CCN5, SYNE4, DLGAP3, ATP8A2, CSTPP1, TBC1D28, AFAP1L2, IFT81, ZPR1, MMP2, TNNI1, SPATA16, PAH, GLYR1, ADIPOQ, SCN7A, COL9A1, TBX15, CFAP70, PAX4, PABPC3, GABRA1, GIPC3, RPS6KA6, ETHE1, SULT2B1, CCDC136, SHROOM4, CHST9, NCALD, SLITRK2, SEPTIN4, GJB1, ZNF233, OR2M3, GAP43, SRCIN1, EPHB3, CDH8, ECE2, MROH2B, KCNJ15, LRP2, KDSR, DPP4, SLC4A5, SHANK1, OR2AG1, SGIP1, MPEG1, IQCJ-SCHIP1, RPH3A, SLC22A9, CIMIP6, SETBP1, KLK14, ANXA8, OR2L2, TLR4, RFX2, NRXN1, MAGEC3, LSAMP, NAT16, ATP1A3, NPAP1, DMBT1, POTEI, OR4F17, POU3F3, CST1, COL13A1, SP7, GRID2, SDK2, SYN3, NOPCHAP1, ROBO3, PTPRT, NUPR1, SLITRK3, TBX4, POTEE, LDB1, MAS1, TRIM64B, PTCHD1, OR2T12, MYT1, LCNL1, TRPM4, BLACAT1, GAD2, OLIG2, TMEM255B, C19orf85, SYT14, GRIN2A, TAC4, SOX11, KRABD5, TENM4, ATP1A2, CPA4, ACTBL2, MT-ATP6, OR2T2, KIF1A, OR1A1, NWD2, SYN2, CPXM1, MEIS2, IGDCC4, IKZF4, AGO2, OR1D2, B4GALNT2, PRSS22, HOXB8, MGAM, UGT2A1, LPAR4, RSPO4, SKIDA1, DPPA4, DPP6

Column: 41525_2021_217_MOESM6_ESM.xlsx-LBC-EXO_enriched_PCs-Table_S4_The_lists_of_exosomal-enriched_protein-coding_and_lncRNA_genes
Caption: exosomes and what functions they might serve. In comparison with LSLCs, a total of 8**5**  Supplementary Data 5
Genes (829): JPH4, LCK, TNN, C9orf152, CARMIL2, OR2AT4, FCN1, MYO7A, GABRE, KIF1A, RASEF, BMF, TMEM45A, HBA1, CLEC2B, SCIMP, METTL25, ANXA8L1, COL5A3, FRMPD2, PKLR, ZNF366, DLL4, VWF, SLC12A5, SEMA6D, ANP32B, SLC2A11, SEMA5B, NEFH, XKR4, LRRK1, GABRP, FBXL2, PDX1, KCNK4, SLCO2B1, ABCC6, SNX31, GDAP1, SPATA22, IRF6, MGAM, KIAA1328, PNMA5, MGAM2, ADAM32, BLK, OR1I1, MYO18B, RBBP8NL, HBB, NEDD4, C1QTNF4, SPTA1, SLITRK2, GABRA2, ADAMTS14, NCF1, CSMD1, GOLGA6C, OBP2B, CHRD, ZNF724, SIGLEC10, SELPLG, STRA8, PIWIL1, WDR87, SH3TC2, ADIPOQ, FGD3, HHLA1, CD40LG, KCNJ6, WDPCP, CSRNP3, RASGRF1, SLC24A3, SLIT2, DPP6, CROCC2, OTUD7A, TBC1D28, PPP1R14A, SPACA6, GFAP, CFAP300, SLC22A9, UPK2, CPLX3, ONECUT1, PCSK5, FLI1, UNC80, CACNA1I, KPNA5, MAMSTR, SHROOM4, TNR, RUNX2, RORB, IGSF22, GOLGA6L1, LSP1, CFAP70, MUC2, TBX5, CDH4, SDK2, KCNT1, ZNF471, SCRT1, GFRAL, NLRP1, ZNF888, RNFT2, CLEC18C, LOXHD1, CELA3A, INTU, ASTN2, XKR9, COL11A2, TTBK1, AGO2, ACKR2, BORCS8, SHANK1, PLEK, SLC17A7, SORCS1, TBC1D8B, SETSIP, ESPN, ADAP1, KCNQ3, RAD9B, CELF4, GBP4, VWA3B, CEL, FOXI2, SERPINB4, CYP4B1, SOX11, SYNE4, TREM1, ATP1A2, RSPO4, CD84, CGN, TLCD3B, CACNA1B, OR1D2, RBPJL, F5, CLDN3, RPH3A, KRTAP5-4, ANXA8, FAM178B, AFAP1L2, LMTK3, KRTAP5-1, KLC3, CD247, NTRK3, POTEB3, DGKB, CHRDL1, GPR55, MAGIX, PKNOX2, POU3F3, ODF2L, IRF2, OR1L8, DNAH8, TRIM71, NRXN2, C3, PCLO, TOX3, AEBP1, PLEKHA4, IGSF9, PCDH10, ADAM18, COL1A2, DNAH6, FOXD4L5, CFAP97D1, DENND2A, RAB4B, PIEZO2, SAMD12, KCNH4, SLC4A5, TRO, RELN, C16orf96, HYDIN, ZNF66, PAK6, OR10H1, KCNJ1, KRT71, HTR6, CRYM, MUC19, ROBO3, EFCAB12, MYB, CCT6B, C1QTNF1, MYO1H, CLVS2, NUPR1, DNAH9, LILRB4, GPRC6A, TTC7B, GALNT9, KRT24, PAX2, KCNMB1, SKIDA1, GARIN2, FAM167A, ELN, HIVEP3, FBXW12, RP1L1, CADPS, GRM1, ATP9B, RASSF2, KCNJ9, GAD2, PGA4, LIMS2, EN1, FAM78B, CHRNA1, EPPIN, SEZ6, ADGRF5, KCNJ10, SPMIP5, CNTNAP4, SCGB3A2, CACNA1E, TBX15, NPHS1, CD72, GRIK5, KLK15, FMN2, ALPI, LDB3, KIAA1755, PPP2R2B, PRR30, SLC38A3, CRX, TNFSF14, RS1, HMCN2, GRM7, OR5AS1, FAM131B, HBA2, NPAP1, PLA2G5, MYO1A, GAD1, PROM2, BDKRB2, ARHGAP9, SYN2, DACH1, HMHB1, EXD3, IGFN1, OTOF, MAGEC3, TRPS1, FGF23, ODAPH, GALNTL5, PNMT, OR1A1, DMRTC1B, PRAMEF13, UGT2B17, RBP4, KCNC3, BLOC1S6, IGF2, SPATA31A7, ARHGAP15, ADAM2, MPEG1, CFAP69, ELAVL3, CLSPN, SMR3B, FGF10, ANO4, FAM228B, TMEM182, PIGR, MZB1, ARMH2, BPIFB4, GRIK3, ITIH6, POTEM, CUX2, TRIM22, MYT1, AKT3, ARK2C, XIRP1, PNPLA7, ADAMTSL2, OR2M3, PRR36, MUSK, BMP7, ANKEF1, SBSN, PRRG3, CYSLTR1, HIF3A, SLC4A8, DLK1, DRD5, NRXN3, CRYAB, APOC2, PTPRZ1, GOLGA6L2, H2AL3, C1QTNF8, POTED, DRGX, BCL11A, FCAR, FOXJ1, CABP1, UGT2A1, TRPC4, OR2T12, ZC3H11D, RUNX1T1, OR51I2, FCGR2A, PEG3, NEGR1, TMEM63C, NOPCHAP1, PLEKHA6, TNNI1, NAT16, NEFM, NOS1, CYP2C9, CSTPP1, NTRK2, HHLA2, KLF15, ARHGEF5, SHISA9, SCN7A, SORBS1, PRF1, CTTNBP2, GABRG2, ARMCX4, GPR149, CD300E, CLIC6, LCP2, FAM9A, SLC15A3, KRTAP4-16, CACNA1D, FIGNL2, MUC6, TBX4, CELF2, TSPY10, TMPRSS4, MSI1, ERICH3, MYT1L, TSPY9, DNAH5, MGAT4C, NEUROD2, CST1, SAMD14, SAMHD1, LGI1, RD3, TAC4, CELA2A, AMY2A, SPINK9, COL20A1, F13A1, PARP11, ZNF423, SLC22A14, NOBOX, TNS1, HMGA2, SCRT2, RAB13, LYPD4, PRB2, SHISAL2A, IQSEC3, PTRH1, TSHZ2, ANKLE1, DCN, MYLK3, WFIKKN1, OR4F17, GALNT3, CHRNA4, MDFI, SSC5D, MT-ND5, LFNG, TSPAN32, OR56A1, SOX5, CD3G, TSGA13, ANKRD30B, PRDM12, HOXB8, NKAIN3, ETV2, PLEKHG4B, NHSL2, SMIM24, SIX3, ITGAD, ABCA13, DLX6, TPSB2, PRSS1, PPIAL4G, ONECUT3, ITGAM, SSX7, CLN5, CFAP92, OR2V2, HBZ, CXCL11, ATP1A3, CPB1, MUC3A, ADRA1A, PRRT2, CLDN6, ZNF347, OTP, LDLRAD4, FOXP2, SHISA6, TRPC3, CALN1, BCL11B, PLCXD3, ZSWIM9, TMEM178A, POPDC2, SBK1, DPPA4, LRP2, SLC9A4, EMX2, CRYBG2, CAMK2B, KRTAP5-10, OR2F1, ITGB2, CLCN1, TSPAN18, OR10H5, CACNA1S, PAX5, EFCAB3, GNAO1, DMRTC1, PNLIP, EMILIN2, KCNJ15, SPEG, SELL, CECR2, MYOCD, EGR3, LAIR1, TRPM4, NYAP2, OR14J1, NEB, CTSE, FAM180B, OR6Q1, MUC5AC, SPATA31D1, PSG2, WFDC1, GOLGA8G, LGALS9, PTGES3L, DNMT3L, DUX4, MUC16, TMEM176A, OR10K1, ABCC8, KLK4, NRXN1, KCNK10, SLC43A2, SYN3, DPF3, DEFA3, PPM1E, TMC1, IGDCC4, PRG4, HPSE2, ZBBX, KLK3, AURKC, AQP9, NMNAT3, AFF2, XKR7, PCDH11Y, CNTN2, NBPF4, CYP3A5, COL16A1, IFIT1B, POU2F2, KRT3, GAB4, NLRP5, ZNF385D, SNTG1, GRM2, PRRX1, CACNA2D4, GRAP2, SULT1B1, BAAT, LIAT1, PDE1B, HTN1, MAPK10, SLC12A3, CDH8, KLK14, ABCG8, SERPING1, MECOM, SYT14, SCIN, PARP15, TNFRSF13B, CATSPERG, DNAH11, SGCE, PKD2L1, DLGAP3, B3GALT5, SLITRK3, FCGR2B, MIPOL1, OR2A12, GOLGA6L22, MICAL3, PDZD7, APOBR, ATP10B, KCNQ2, SRRM4, GPM6A, OR5A1, TSHR, SLC1A2, FAM241A, FXYD1, IL32, TRHDE, TRIM74, MLYCD, PIGN, KMO, MYH4, ANPEP, SYT13, EFNB3, KIF5C, FAM111B, ACE, FCGRT, GFY, GOLGA6L6, NPBWR2, OLIG2, COL1A1, TMEM221, OPHN1, MOBP, SATL1, CLEC20A, STK33, ASGR1, C10orf105, MEOX2, OR4D9, BLNK, ANKFN1, TMEM212, COL11A1, KIAA1549L, TRIM67, FXYD7, SPP2, PAH, SYNPO2L, UTF1, FAT3, MALRD1, MDGA1, PGM5, VIPR1, SYT8, TMC2, ALAS2, HBG2, ST8SIA3, SAXO5, OR2L2, WTIP, PRKAG3, FCRL2, ECE2, IQUB, ITGAX, SCN3A, INKA2, IGF2BP1, CCDC144A, SLC8A2, FLT1, POU2AF1, PSD4, KRT9, SCN5A, MUC17, PASD1, C19orf84, EXD1, MYH14, SCN2A, KCNJ11, GRM4, FOXB2, ANKRD45, ZMYND15, ATOH8, COL6A3, ARL4C, FBN2, PCARE, ARL10, SCAMP5, SCN2B, PTPRQ, ZNF784, PRB1, COLGALT2, OR5AU1, CFC1, KLK2, CTRB1, CYP2A7, MUC12, OR8B8, SVOPL, DNAH2, LSAMP, KCNMA1, SVOP, MC2R, HTN3, SULT2B1, ABCB11, KLHDC7B, FBXO15, CLEC12B, FCRL5, DOCK2, DRC5, OTOL1, IL7R, MAGEL2, RASA4, IL27, MATK, JCHAIN, GSG1L, ORC4, CDH16, FOXC2, EYA3, EYS, SLC12A9, CSMD2, DMBX1, MYH6, RAB6C, OR5H14, CFAP54, UGT8, KCNA2, MMP9, KRT15, TMC8, STS, HTR1A, GOLGA6L7, SIGLEC6, MUC4, OR4K2, PRR9, CD93, SLC28A2, RNASE2, KLHL33, ANKMY1, PROX1, GABRA1, LHFPL4, ZNF114, COX6B2, RYR1, GPR68, SPN, RPAP2, SPTLC3, PRKCB, ORC6, FSIP2, SSTR3, ZAN, ADAMTSL3, KEL, EPHB3, FAM153A, PKHD1, DGKA, FGF7, FAM76B, SLIT3, TSPOAP1, ACAP1, PLEKHS1, PITPNM3, PLXNA4, TCEAL2, SLC26A4, MAB21L3, CLPS, UMOD, MESP2, TMIGD3, NKD1, KSR2, NAV3, KRT77, DCX, ARHGEF15, SLC6A3, LTBP3, ZIC3, MROH7, NCALD, MAP3K19, SLC6A17, WNT7A, GPR174, MT-ND6, PRKG1, ADAMTS20, TGM5, TCF21, OR6F1, IFT81, GPR173, OXGR1, CHAT, ZNF676, HCN4, SCN1A, AQP7, KDELR1, HNRNPCL3, PRB4, LST1, MEX3A, HNF4A, LRTM3, CPA1, IFFO1

Column: 41525_2021_217_MOESM12_ESM.xlsx-Gene-Supplementary_Data_11_The_lists_of_genes_and_proteins_that_significantly_highly_expressed_in_LSLC_and_LSLC-EXO
Caption: LSLC markers were highly expressed in LSLCs and LSLC-EXO (Fig. 7i and Supplementary Data **11**)  Supplementary Data 11
Genes (9): SLC22A3, CST2, S100A9, MT-ND2, CBLN4, OR8B3, TLL1, CPLX2, UNC5C

Column: 41525_2021_217_MOESM12_ESM.xlsx-Protein-Table_S10_The_lists_of_genes_and_proteins_that_significantly_highly_expressed_in_both_LSLC_and_LSLC-EXO
Caption: LSLC markers were highly expressed in LSLCs and LSLC-EXO (Fig. 7i and Supplementary Data **11**)  Supplementary Data 11
Genes (200): SERPINB6, BCR, COPS4, MMAB, RAB8B, TUBB8, GPX4, PIP4P1, RAB5A, ADSS1, ARPC1B, NUP35, BABAM1, AGA, SDR16C5, YWHAB, PYCR3, TAP1, SLC20A1, ITPK1, TMEM9, HMGA1, DPYSL3, HUWE1, FDPS, SCRN2, ASMTL, PCYT2, TAGLN2, SCAMP2, EMC7, YWHAQ, SEC23B, TMEM106B, PPP2R1B, CAND1, AHNAK2, PAFAH1B1, SIAE, ACSS2, NFS1, RRP1, UBAP2L, MYL6, YBX3, TOR1B, ACTR1B, RAP1GAP2, DHCR7, CSE1L, DNASE1L1, RAB13, ATXN2, OTUB1, PFDN5, HSPA4, CAPZA2, AMDHD1, SLC4A7, PTPN12, MAP2K1, SELENBP1, CCS, IDH2, S100A11, HMGN2, SCD, AGAP3, CSTF2, FAM114A1, CLIC4, TUBB2A, TIMMDC1, HINT2, LYPLA2, TMEM41B, CASP3, COPS3, FLYWCH2, CCT4, YWHAH, ATPAF2, PRPF31, ACLY, GFM2, ALDH2, JPT1, DERA, EXOC8, CAT, CCT2, SLC39A7, BZW2, MRM1, SSR3, CST3, DNTTIP2, LGALS1, DSG2, OXCT1, CNN2, CARS1, MVD, GATD3, APOO, JAGN1, KPNB1, TF, CAPNS1, CD55, ALDH9A1, ASL, DSG1, ACAT2, NPEPL1, SDCBP2, ATP5F1D, DOCK11, PYM1, RIPOR1, IPO5, EIF3K, IMPA1, YWHAZ, ENO1, MTDH, DCTN2, SNW1, GOLPH3, PYGL, TUBB, COPS7A, CLNS1A, SMPDL3B, AGTRAP, IDI1, SEPTIN7, ITPRID2, VIM, TM9SF2, SRI, PGK1, GALK1, ATXN10, SCFD1, ATL3, MCAM, MRPS28, CCT3, UCHL3, MLF2, HSD17B8, PSME2, AARS1, HMGCS1, EHD1, NUDT1, DLG3, FAM20B, DSP, BRI3BP, S100A9, COQ9, ATP2B4, NUDT16L1, MACROD1, SFXN4, RAB24, RAB8A, PBXIP1, ALDH1A1, RHOC, IDH1, CD320, ARSA, APIP, CPSF2, CDK9, S100A8, ADH7, CCT6A, TP53BP1, PDE1C, NDUFS8, IPO9, PGM1, PRDX5, PPP2R1A, RSU1, PKM, FDFT1, CORO1B, ARCN1, TCP1, EEFSEC, SMG9, PDK1, TRPV2, ARFGAP2, SEL1L
